Gene lists read by software from the paper's tables and supplementary files (Rummagene). Names were converted to human gene symbols, whatever the organism studied; row order is not kept.

Genes (6): FHIT, ZNF697, HLA-DRB1, HLA-B, CD58, GAPVD1
Column: fneur-10-00134.nxml--Gene
Caption: but lacking clear evidence of an association (61). The PharmGKB variants are presented in **Table 4**  Variant/gene-drug pairs currently listed in PharmGKB database (October 9th, 2018)CD58–FHITGAPVD1ZNF697HLA-DRB1HLA-B

Paper: PMC6399303
